Paper: PMC5602474
Gene lists read by software from the paper's tables and supplementary files (Rummagene). Names were converted to human gene symbols, whatever the organism studied; row order is not kept.

Column: ott-10-4493.nxml--Gene
Caption: genes and observed that these genes had a strong positive correlation with each other (**Table 3**)  Co-expression correlation coefficient among nine hub genes in WGCNAWeighted co-expression correlation coefficient*ARHGAP30HCLS1CD96FAM78AARHGAP15SLA2CD247GVINP1IL16Pearson correlation coefficient
Genes (8): ARHGAP15, ARHGAP30, CD247, CD96, FAM78A, HCLS1, IL16, SLA2
